Paper: PMC3946733
Source: Rummagene, which extracts columns of genes from supplementary tables. Genes are given as human symbols even where the study used another organism, and not in the table's order.

Column: v1.xml-Table_1-TF
Genes (36): LEF1, LHX3, NRF1, SREBF1, POU3F2, ZEB1, MTF1, STAT6, EBF2, FOXA2, IRF1, TFDP1, NFYB, MYC, PRRX2, MAZ, NKX6-1, E2F1, USF1, IKZF1, TCF7, SOX9, SP1, RUNX1, PAX2, TCF3, SRF, HNF4A, STAT5A, AR, FOXO4, GTF2A1, PAX3, CEBPB, NFATC1, SMAD3
